Paper: PMC8933470
Gene lists read by software from the paper's tables and supplementary files (Rummagene). Names were converted to human gene symbols, whatever the organism studied; row order is not kept.

Column: 41467_2022_29151_MOESM9_ESM.xlsx-Fig2g-45_genes_of_BRCA1_negatively_association_from_Human_proteomics_database
Genes (45): ACAP2, APAF1, ARL8B, ATF7, ATP6V1G1, CDC34, COLGALT1, CTNNBL1, DCUN1D5, DDX10, DIAPH1, EXOC6B, GNAI3, HRAS, HSPH1, ING3, INTS6, KEAP1, LAMP2, LRCH4, LYSMD3, MED31, MST1R, MTFP1, NEDD9, PGLYRP1, PI4K2A, POLL, PPP2R5D, PROSER1, REXO2, RMND5A, S100A8, S100A9, SCPEP1, SDF2, SLC2A10, TPP2, TRABD, TRIM16, TSG101, TXNDC11, UBE2Q1, VNN2, YES1
